Paper: PMC10212979 (part 5 of 5)
Gene lists read by software from the paper's tables and supplementary files (Rummagene). Names were converted to human gene symbols, whatever the organism studied; row order is not kept.

Column: mmc8.xlsx-ILCs-Unnamed_0
Genes (602): ABHD11, ACADS, ACADVL, ACAP1, ACP5, ACTN4, ADAM28, ADAR, ADH1C, ADIRF, ADPGK, AFF3, AGR2, AGR3, AKAP13, AKIRIN2, ALDH1B1, ALDH2, ALG13, ALKBH5, ALKBH7, AMN, ANAPC16, ANKRD11, ANKRD12, ANKRD44, ANXA2, AP1S2, APP, AREG, ARF4, ARGLU1, ARHGDIB, ARID5A, ARID5B, ARL14, ARL8B, ARLN, ARPC1B, ARPC2, ATF3, ATM, ATP1A1, ATP1B1, ATP2B1, ATP5F1B, ATP5F1C, ATP5IF1, ATP5MC1, ATP5MC3, ATP5ME, ATP5MK, ATP5PB, ATP6V0E1, ATP6V1F, ATP6V1G1, ATP8B1, AVPI1, B2M, B3GNT7, B4GALT1, BANK1, BASP1, BAZ2A, BCL11A, BCLAF1, BEX3, BEX4, BIRC2, BIRC3, BLOC1S2, BLVRB, BNIP2, BSG, BTG1, BTK, BTN3A2, C12orf57, C19orf33, CA12, CAMK2N1, CASP4, CCDC69, CCL3, CCND2, CCNI, CCR7, CD151, CD19, CD22, CD24, CD37, CD40, CD44, CD47, CD48, CD52, CD63, CD72, CD74, CD79A, CD79B, CD83, CD9, CDC42EP5, CDH1, CDH17, CDKN1B, CDX1, CEACAM5, CEBPA, CES2, CHCHD10, CHD2, CHP2, CHURC1, CISD1, CISD3, CKB, CLDN3, CLDN4, CLDN7, CLEC2B, CLEC2D, CMBL, CNN2, CNOT6L, CNPY3, CORO1A, COTL1, COX5A, COX5B, COX6A1, COXFA4L3, CR2, CRACR2B, CREBRF, CREM, CST3, CTNND1, CTSD, CTSH, CTSS, CTTN, CXCR4, CYB561A3, CYB5A, CYC1, CYRIA, CYRIB, CYTIP, DAB2, DAPP1, DAZAP2, DDX24, DENND3, DHX36, DNAJA1, DNAJB1, DNAJB9, DOCK8, DPP7, DRAM2, DSG2, DSP, DSTN, ECH1, ECHS1, EDN1, EEF1D, EEF1G, EGR1, EIF1B, EIF2S3, EIF4G1, EIF5A, ELF3, ELOVL5, EMB, EMP2, EMP3, EPC1, EPCAM, EPSTI1, ERBB3, ERP29, ETFB, ETHE1, ETS2, EVI2B, EVL, FABP1, FABP5, FAM107B, FAM162A, FAM3D, FBP1, FCER2, FCGRT, FCMR, FERMT1, FHL2, FLNA, FMNL1, FNBP1, FOS, FOSB, FXYD3, FXYD5, GADD45B, GAS6, GBP2, GBP4, GCC2, GDF15, GGA2, GIPC1, GMFG, GMNN, GNA13, GNB5, GNG2, GNG7, GOLIM4, GOLM1, GPBP1, GPR15LG, GPR160, GPSM3, GPX2, GRB2, GRHPR, GRN, GSTP1, GTF3A, GUCA2A, GUCA2B, GYPC, HES1, HIGD2A, HLA-B, HLA-DMA, HLA-DMB, HLA-DPA1, HLA-DPB1, HLA-DQA1, HLA-DQB1, HLA-DRA, HLA-DRB1, HLA-DRB5, HLA-E, HLA-F, HMGCS2, HMGN1, HNF4A, HNRNPA1L3, HNRNPAB, HNRNPDL, HSBP1L1, HSP90AA1, HSP90AB1, HSPA1A, HSPA1B, HSPA5, HSPB1, HSPD1, HSPH1, ICAM3, ID1, ID2, IDI1, IDS, IER2, IER3, IFI16, IGFBP2, IGFBP4, IL16, IL4R, INSIG1, IRF1, IRF8, ISG15, ISG20, ISOC2, ITM2C, JAK1, JCHAIN, JMJD1C, JUN, KCNN4, KDM4B, KLF4, KLF5, KLHL5, KMT2E, KRT18, KRT19, KRT8, KRTCAP3, LAD1, LAMTOR4, LAPTM5, LCN2, LDLR, LEFTY1, LGALS1, LGALS3, LGALS3BP, LGALS4, LIMA1, LIMD2, LIPH, LITAF, LLGL2, LMNA, LPIN1, LRATD1, LRRFIP1, LSP1, LSR, LTB, LY86, LY9, LYN, LYST, MALT1, MAP3K8, MAP4K4, MARCKS, MCRIP2, MEF2C, METTL26, MGST1, MGST2, MGST3, MICOS10, MISP, MLEC, MPC2, MPST, MS4A1, MSN, MT1E, MT1G, MT1M, MT1X, MTMR9, MTPN, MYCBP2, MZB1, N4BP2L1, N4BP2L2, NAP1L1, NBL1, NCOA3, NCOA7, NDRG2, NDUFA1, NDUFB10, NDUFB2, NDUFB7, NDUFB9, NDUFC2, NDUFV1, NEIL1, NET1, NFKB1, NFKB2, NFKBIZ, NGLY1, NOP53, NR1H2, NSD3, NT5C3A, NUPR1, OAZ1, ORAI2, OSBPL8, PA2G4, PARP14, PCBD1, PCK1, PDE7A, PEBP1, PERP, PFKL, PHACTR1, PHB1, PHGR1, PHLDA2, PIGR, PKM, PKP2, PKP3, PLA2G2A, PLAAT4, PLAC8, PLPP2, PNISR, PNN, PNRC1, POLR2J3, PPM1K, PPP1R15A, PPP1R1B, PPP1R2, PRAC1, PRAP1, PRDM2, PRDX2, PRDX5, PRKAR1A, PRKCB, PRNP, PRRC2C, PRSS3, PSMB9, PSME1, PTPN1, PTPRC, PTPRF, PXMP2, QTRT1, RAB25, RAB29, RAC1, RAC2, RALGPS2, RAP1A, RARRES1, RARRES2, RASGEF1B, RASGRP2, RBM23, RBMX, RCSD1, REL, RELB, RGCC, RHOB, RHOC, RHOH, RIC3, RILPL2, RNASEH2C, RND3, RNF213, RNPS1, RPL22L1, RPL36AL, RPS27L, RPSA2, RRBP1, RSRP1, RUBCN, S100A10, S100A14, S100A16, S100A6, SARAF, SATB1, SATB2, SC5D, SCAF11, SCP2, SDC4, SELENBP1, SELENOF, SELENOH, SELENOK, SELENOT, SELENOW, SELL, SEPTIN6, SERP1, SERPINB9, SESN3, SETDB2, SF1, SFN, SHFL, SKIL, SLC12A2, SLC25A39, SLC26A2, SLC39A5, SLC44A4, SLC67A1, SLIRP, SMAGP, SMAP2, SMCHD1, SMIM14, SMIM22, SMS, SNORC, SNX2, SNX3, SNX9, SOD2, SOX4, SOX9, SP100, SP110, SP140, SPINK1, SPINK4, SPINT2, SPOCK2, SRGN, SRI, SRSF2, SRSF5, SSH2, ST14, ST3GAL1, ST6GAL1, STAP2, STARD10, STAT1, STK17A, STK17B, STK4, SUCLG1, SUCLG2, SUMO2, TANK, TAP1, TCEA3, TCEAL9, TCF4, TCL1A, TFF3, TGFB1, TGIF1, TLE4, TM2D3, TM9SF3, TMEM106C, TMEM123, TMEM141, TMEM156, TMEM165, TMEM176A, TMEM243, TMEM54, TMEM98, TMSB4X, TNFAIP8, TNFRSF13C, TNFRSF14, TPI1, TPM1, TRA2B, TRABD, TRABD2A, TRIM38, TRMT112, TSC22D1, TSC22D3, TSPAN8, TSPO, TST, TTC14, TUBB4B, TUT4, TXN, TYMP, UBALD2, UBC, UBE2B, UBE2D2, UBE2L6, UBE2N, UCP2, UGDH, UGT2B17, UQCR10, UQCRC1, UQCRQ, VAMP2, VAMP5, VIL1, VIM, VOPP1, VPREB3, VPS13C, VPS37B, VSIG2, WAS, WIPF1, WSB1, YIPF4, YPEL5, ZC3HAV1, ZFAND2A, ZFYVE16, ZMYM2, ZNF331, ZNF706, ZNF791
